Paper: PMC13011024
Gene lists read by software from the paper's tables and supplementary files (Rummagene). Names were converted to human gene symbols, whatever the organism studied; row order is not kept.

Column: mmc3.xlsx-Sheet1-Genes; mmc5.xlsx-Sheet1-Genes
Genes (390): PIGM, PRTN3, PIR, CHMP3, FIBIN, CLDN4, LHB, NRTN, YPEL3, FUS, MED16, LRIG1, RHEBL1, SYNJ2BP, TSSK6, STC2, HSPB8, DUSP2, FGF21, NOP56, SAA1, FST, AKR1B10, ID2, SULF2, CRYAB, HSD11B1L, EGLN3, GJC2, ANXA8L1, PLD6, RBM24, MFSD2A, PTX3, BARX1, PGF, EFNA3, COXFA4L2, SLC5A10, HLA-DMB, CEMIP, SLPI, CA9, OAS1, DUSP4, DRC10, MALL, FAM131C, H2AC12, SPRY1, EML2, MMP2, CA5B, CCL5, PTHLH, SCARA3, LRRC23, NAGS, TSPAN8, ITIH4, TMEM45A, DKK1, CASP14, PADI3, TRIM29, RNASE4, KRT8, TAGLN, ORAI3, ANKRD2, C1QTNF1, CHST6, IFITM10, MT1F, FABP5, HMGCL, IGSF3, DEFB1, HLA-DRB1, SUSD2, ZNF467, CRABP1, CFD, TNNC1, SOCS3, ANGPTL4, SLC7A11, NKX3-2, ALPP, EVA1B, SOX9, UTP11, HSPB7, MT1X, WIPI1, TXNIP, PLAC8, ABCA3, MSRB3, ACTG2, HLA-DRA, NPAS2, LTBP4, MYCL, IL11, FOXC2, N4BP3, ODAD3, NUP188, DDIT4, GDF15, ACTL8, RTN2, CIMAP1B, CPQ, RAET1G, EBNA1BP2, CDK5R2, OASL, CDK5RAP2, COL6A2, PTGES, PGPEP1, HSP90AA1, SMOC1, FOXO6, FAM171A2, TENT5B, TMEM205, TGM1, YPEL4, FOS, MYLK3, COMMD2, ETV5, C1QL1, CDK18, MEF2B, SERPINE2, KDM4B, DUSP5, MAFK, TGM2, SAT1, TMEM25, RPAP3, TNFRSF1B, NTSR1, SERPING1, PIGW, RCOR2, ARHGAP23, ODC1, POP1, TNNT1, GRB7, TWIST1, NKD2, ANXA2, PHOSPHO2, SEZ6L2, C11orf96, SCUBE1, ANKRD37, PARVA, IER3, WNT6, UNC5B, EFHD1, NLRP1, GPT2, TTYH3, PSG4, TIMP1, PBXIP1, S100A1, NIT2, COL13A1, NDRG1, IGSF8, MFAP5, NATD1, ENTPD2, SRSF2, TREM1, TPPP, ATOSB, P3H3, H2AC20, ADSS1, JAG1, PNO1, CCDC69, CXCL2, ATF5, IER5, ETHE1, RBM3, RABEP1, LCMT2, SCN4B, BBC3, CD68, DUSP6, H3C6, ARG2, PDCL3, S100A8, ABCG1, KLRC3, GREM2, HOXB9, PCK2, USP40, HLA-B, IL11RA, VPREB3, DYNLT2B, ABHD17C, WNT5A, SMOX, ZNF395, WNT9A, GDA, WDR86, CA11, PRPF4, CFB, ZSWIM4, TMEM121, C12orf57, PROSER2, CCN1, ALDH3A1, INHBE, CRISPLD2, OSGIN1, GYPC, TMC6, SPAG4, WFDC3, LAPTM5, CYS1, FGF11, FBXO2, ACTC1, IGFBP7, SEMA6B, YWHAE, TSC22D3, TXNRD1, NQO1, PTGS1, S100A14, TLE6, HPDL, IFITM1, ARSI, ANXA8, OGDH, SFPQ, UGT1A7, CBX7, ANG, CD74, G6PD, CHAC1, LOX, AP1M2, ENO2, ERRFI1, TMEM38A, ARNT2, HLA-DMA, BNIP3, ARL4D, CGN, ABTB1, SRPX, TOX2, EXOG, CLIC3, NOP53, ADM2, NGFR, SRSF6, MMP24, CD14, PCYT1A, UBALD2, PLAAT2, SLC2A3, AREG, UNC13D, PSCA, G0S2, MYPN, ETV4, CRLF1, LANCL2, TREX2, SNED1, CD248, H6PD, TCTA, CLDN7, TMEM91, FOXQ1, ITGA5, H2BC13, LUC7L, SEMA4B, S100A9, AMOTL2, ORC6, KANK4, SPINT1, SRRM3, NR4A2, CYP1B1, B4GALNT4, MAFF, ADGRG3, TPBG, PPP1R3G, FNDC4, IPO9, CPA4, MRC2, RAB26, LTBP3, PTK7, RNF122, UTP4, LTBP2, PLK2, ITGB4, YBX2, MISP3, TNC, LARP6, DLX2, SEC22B, TSPAN1, KIF21B, PPM1H, PHLDA1, ADAM8, GPNMB, BMP6, CTSF, MYL9, UPK3B, SLC29A4, ACSF2, VEGFA, PPFIA4, SLC67A1, NOL9, GPR3, SLC7A6, HCAR2, MB, NTS, SPRY4, MFAP2, H2AC11, WNT7B, PITPNC1, FN1, AHRR, MSRB2, GPER1, ICAM5, TLE2, PRG4, P4HA3, CIB2, FOXL1, TRNP1, PIK3IP1, VIPR1, CD24, DHRS3, EPOR, DLX3, FUT1, ADORA1, SYNC, PCDH1
